Paper: PMC12040045
Gene lists read by software from the paper's tables and supplementary files (Rummagene). Names were converted to human gene symbols, whatever the organism studied; row order is not kept.

Column: medi-104-e42070.nxml-Table_1-Antibody
Genes (7): CD34 CDK4 CDKN2A DDIT3 MDM2 SMN1 STAT6
